Paper: PMC10797655
Source: Rummagene, which extracts columns of genes from supplementary tables. Genes are given as human symbols even where the study used another organism, and not in the table's order.

Column: IID3-12-e1162.nxml-Table_3-A549_cells_overexpressing_CST1
Genes (8): CCL20, CCL3, CDCP1, CXCL1, TNFRSF9, IL6, CXCL8, CXCL10

Column: IID3-12-e1162.nxml-Table_3-Top_10_proteins_with_decreased_expression
Genes (6): SULT1A1, HGF, SIRT2, ADA, IL18, VEGFA

Column: IID3-12-e1162-s002.docx-0-Ensemble_ID
Genes (26): CST1, CMPK2, ETV7, CST2, PARP10, SMTNL1, SECTM1, APOL1, GH1, IFNL1, IFNL2, LAMP3, OASL, OAS2, IFI27, IFIT2, UBA7, BST2, GMPR, IDO1, RSAD2, XAF1, IFITM1, IFNB1, RUFY4, HSH2D

Column: IID3-12-e1162-s002.docx-0-Gene
Genes (28): SECTM1, GH1, PARP10, APOL1, RSAD2, CMPK2, LAMP3, UBA7, XAF1, IFNL1, IFI27, BST2, IFIT2, HLA-F, IFNL2, SMTNL1, CST1, IFITM1, CST2, OASL, RUFY4, OAS2, HSH2D, HLA-B, IDO1, GMPR, IFNB1, ETV7

Column: IID3-12-e1162-s002.docx-1-Ensemble_ID
Genes (129): IFI16, USP18, OASL, RSAD2, TRIM14, GH1, LGALS3BP, SAA2, CD68, RASGRP3, STAT2, APOL6, ZMYND15, RAET1L, RUFY4, BHLHE41, IFIT3, LAP3, NT5C3A, GBP1, SERPING1, HSH2D, ISG20, PPP4R4, CYP2J2, IFI44, PPM1K, IDO1, SAMHD1, IFIH1, OAS3, PLAAT4, IFI44L, RIGI, ISG15, MX1, REC8, C1R, SAMD9L, CD274, CCL26, HERC5, RET, CXCL10, CASP1, DDX60L, SMTNL1, CXCL11, APOL1, BST2, SLC15A3, GMPR, SH2D1B, GBP4, IFIT1, PDCD1LG2, PLA1A, IFI35, TRANK1, DTX3L, LGALS9, BATF2, IFIT2, TNFSF10, SP110, KLK10, DDO, IFNL2, EPSTI1, CLEC7A, GIMAP2, SP140L, TREX1, OAS1, TRIM21, APOL3, TYMP, HELZ2, TLR3, RTP4, LMO2, DHX58, SAMD9, IFITM3, THEMIS2, SOCS1, UBE2L6, PML, C4A, NLRC5, TNFSF14, CIMAP1B, ETV7, PLSCR1, LAMP3, SHFL, STAT1, MX2, CEACAM1, ARC, IFNB1, TRIM22, PARP10, IFNL1, DDX60, CMPK2, HERC6, RGS22, IFNL3, IFITM1, SECTM1, MAP2, IL1RN, TNFSF13B, OAS2, PLEKHA4, XAF1, APOL2, PSORS1C1, GBP3, IFI27, CCL5, PARP9, PARP12, UBA7, IFI6, TXNIP, CACNA1I, PARP14

Column: IID3-12-e1162-s002.docx-1-Gene
Genes (138): CCL26, MAP2, SMTNL1, EPSTI1, IFI16, RUFY4, HLA-C, CD274, IRF7, ISG20, IFIT1, THEMIS2, OAS1, DTX3L, IFNB1, PSMB8, RASGRP3, PPM1K, HLA-B, HERC6, PSMB9, IFI6, CEACAM1, CMPK2, TRIM22, IDO1, RAET1L, BATF2, LGALS3BP, CACNA1I, TRANK1, PARP10, CD68, OAS2, APOL2, ZMYND15, GIMAP2, SH2D1B, TNFSF10, RSAD2, IFNL2, HSH2D, PSORS1C1, GBP4, CXCL11, SOCS1, IFNL1, GMPR, IL1RN, SAMHD1, IFI27, C4A, IFI44L, ISG15, IFNL3, LAMP3, HELZ2, NLRC5, LGALS9, RTP4, RGS22, ARC, APOL1, PARP14, DDO, SAMD9, SP140L, PLA1A, PPP4R4, ETV7, MX2, XAF1, GBP3, OASL, SERPING1, TAP1, SAMD9L, IFITM3, BHLHE41, SLC15A3, MX1, CASP1, TNFSF14, PLSCR1, IFI35, SHFL, IFIT2, IFIT3, BST2, SAA2, RET, SP110, C1R, STAT1, CCL5, PARP9, IFIH1, TAP2, UBE2L6, TNFSF13B, IFI44, TXNIP, PLAAT4, NT5C3A, KLK10, GH1, IFITM1, CXCL10, REC8, HERC5, DHX58, TRIM21, CIMAP1B, SECTM1, DDX60, TRIM14, UBA7, CLEC7A, APOL3, PARP12, USP18, PDCD1LG2, PML, TYMP, CYP2J2, GBP1, STAT2, APOL6, LAP3, DDX60L, PLEKHA4, LMO2, CFB, TLR3, HLA-F, TREX1, RIGI, OAS3

Column: IID3-12-e1162-s002.docx-2-Proteins_included_in_the_analysis_45
Genes (31): ADA, IL10RB, AXIN1, CD40, CXCL11, CDCP1, CXCL1, MMP10, LIFR, CD274, KITLG, SULT1A1, HGF, DNER, TNF, CSF1, TNFRSF11B, IL6, CCL20, LIF, TNFRSF9, VEGFA, SIRT2, CCL3, CXCL6, IL18, STAMBP, CXCL10, CXCL5, TGFA, OSM

Column: IID3-12-e1162-s002.docx-2-Proteins_not_included_in_the_analysis_47
Genes (36): ARTN, CCL28, GDNF, IL5, IL10, TSLP, CD8A, CST5, CCL23, NRTN, IL2RB, CX3CL1, CCL11, IL13, CD6, IL4, NTF3, CCL4, FGF19, SLAMF1, CD5, IL10RA, TNFSF14, IL20RA, IL2, TNFRSF9, CCL25, IL33, CXCL9, IFNG, IL7, CD244, CCL19, IL12B, NGF, IL17C

Column: IID3-12-e1162-s002.docx-3-Assay; IID3-12-e1162-s002.docx-4-Assay
Genes (35): TNFRSF11B, SULT1A1, ADA, SIRT2, CD274, LIFR, MMP10, CXCL6, CXCL11, STAMBP, OSM, CCL2, AXIN1, CXCL5, HGF, TGFA, CD40, TNF, TNFSF10, VEGFA, TNFRSF9, CSF1, IL10RB, CXCL1, KITLG, TNFSF12, CCL3, DNER, CCL20, CDCP1, LIF, CXCL8, CXCL10, IL6, IL18
